Paper: PMC6245819
Gene lists read by software from the paper's tables and supplementary files (Rummagene). Names were converted to human gene symbols, whatever the organism studied; row order is not kept.

Column: 12859_2018_2455_MOESM10_ESM.docx-0-Gene
Caption: of missense, nonsense, or frameshift mutations, after the adjustment for multiple testing (Additional file **10**)  Genes with a higher than expected number of frameshift, missense, or nonsense mutations. Genes sorted on the maximum Z value. (DOCX 51 kb)
Genes (127): PTEN, DST, NRAS, BCORL1, ZC3H18, BAX, PRRT2, TBX3, LARP4B, BMPR2, SYNJ2, PCLO, PLEKHA6, ATM, CCDC73, TMEM60, RTKN2, CDCP2, RB1, SRRT, USH2A, XYLT2, KRAS, FAT4, PIK3CA, CDH1, NKTR, CREBBP, ACVR2A, SON, ARID2, ADNP, DDX27, RNF43, UBR5, COL11A1, TGFBR2, HOXB3, PABPC3, ZDBF2, SYCP1, NF1, SCLT1, ARV1, MSH3, KDM6A, PHACTR4, JPH4, PIK3R1, BRAF, AMER1, HNRNPL, CDKN2A, SI, RBMX, ASXL1, CLOCK, CTNNB1, CD3G, PTCH1, SLC25A5, FAT1, TGIF1, PKHD1L1, SACS, ARID1A, TTK, PTCHD3, ZNF626, RP1, LRP1B, SLC23A2, NPM1, SYNE1, STAG2, FLG, MAP7D1, DNAH8, VHL, TCF7L2, TP53, TEAD2, WT1, MUC17, ROBO2, PRRG1, CEP290, FAM111B, IL32, HNF1A, RPL22, KMT2C, SETD2, IDH1, PDS5B, TET2, XIRP2, APC, WNT16, SEC63, MUC16, SOX9, PBRM1, SMAD4, CSMD3, AKAP7, MUC4, DMD, GPATCH4, KMT2D, MBD6, ESRP1, USP35, FBXW7, GATA3, AXIN1, NDUFC2, MCPH1, TDG, ZFP36L2, BCL9, RBM10, MANEA, SF3B1, BCL9L, CASP8, WBP1
